Source: Rummagene, which extracts columns of genes from supplementary tables. Genes are given as human symbols even where the study used another organism, and not in the table's order.

Genes (5): TH ENO2 GPX4 GAPDH ACSL4
Column: OMCL2022-7671324.pdf-8-REST; OMCL2022-7671324.pdf-11-REST

Paper: PMC9355771
